Paper: PMC10950033
Gene lists read by software from the paper's tables and supplementary files (Rummagene). Names were converted to human gene symbols, whatever the organism studied; row order is not kept.

Column: fcell-12-1383200.nxml-TABLE_1-Unnamed_0
Genes (14): AUTS2 CBX4 CBX6 CBX7 CBX8 KDM2B PCGF3 PCGF5 PCGF6 PHC1 PHC2 PHC3 RNF2 RYBP

Column: fcell-12-1383200.nxml-TABLE_2-Subunit
Genes (5): EED EZH2 JARID2 MTF2 SUZ12
